Paper: PMC8067726
Gene lists read by software from the paper's tables and supplementary files (Rummagene). Names were converted to human gene symbols, whatever the organism studied; row order is not kept.

Column: molecules-26-02117.nxml--Name
Caption: treatment on hair growth factors (Figure 4). The primer of RT-PCR was shown in **Table 1**  Polymerase chain reaction (PCR) primer sequencesForwardCyclin D1CDK2VEGFIGF-1HGFKGFGAPDH
Genes (5): CDK2 FGF7 GAPDH HGF VEGFA
